Paper: PMC9184850
Source: Rummagene, which extracts columns of genes from supplementary tables. Genes are given as human symbols even where the study used another organism, and not in the table's order.

Column: JCB_202108015_DataS1.xlsx-Fig_4A-Unnamed_3; JCB_202108015_DataS1.xlsx-Fig_S2K-Unnamed_2; JCB_202108015_DataS1.xlsx-Fig_S2M-Unnamed_3
Genes (5): TTBK2, SEPTIN2, BBS4, GAPDH, IFT46
